Paper: PMC6566024
Source: Rummagene, which extracts columns of genes from supplementary tables. Genes are given as human symbols even where the study used another organism, and not in the table's order.

Column: etm-18-01-0179.nxml--Target_gene
Caption: KEGG pathways were assessed. The top 30 target genes of miR-183 are presented in **Table II**  The top 30 target genes of miR-183 with higher scores in the TargetScan databaseSPRY3PFN2PSEN2PPP2R5CPPP2CAPDE4DOSBPL8MAL2LRP6KCNK10IDH2FCHO2EZRENAHDUSP10DGCR2CTDSP1CHD2ARHGAP21KLHL28C16orf72PRKCAPHF15PDCD4KIAA0368KIAA0182DAGLACDK5R1ARPP-19AP3M1
Genes (30): HAPSTR1, ARPP19, FCHO2, KLHL28, EZR, KCNK10, GSE1, CTDSP1, MAL2, IDH2, OSBPL8, SPRY3, ENAH, PPP2CA, PSEN2, PDCD4, DAGLA, ECPAS, DUSP10, CHD2, PDE4D, AP3M1, ARHGAP21, PFN2, JADE2, DGCR2, CDK5R1, PRKCA, PPP2R5C, LRP6
